Paper: PMC8443324
Gene lists read by software from the paper's tables and supplementary files (Rummagene). Names were converted to human gene symbols, whatever the organism studied; row order is not kept.

Column: v1.xml-Table_3-Gene_symbol
Genes (10): FAM135B FLG KIAA1671 PCDHA1 PCDHGA2 SPEG TENM1 TP53 TRMT9B TTN
